Paper: PMC6132175
Source: Rummagene, which extracts columns of genes from supplementary tables. Genes are given as human symbols even where the study used another organism, and not in the table's order.

Column: mmc6.docx-0-Gene
Caption: mutation (patient #SR13, SR14), while one patient obtained EGFR amplification (#SR01) after resistance developed (**Supplementary Table 3**)  Supplementary Table 3Acquired Mutations Posttreatment
Genes (38): PIK3R1, CDKN1C, AKT2, MYC, RECQL4, PDGFRB, PTCH1, EPHA3, RB1, IKBKE, ZNF217, EGFR, CCNE1, PALB2, MYCL, RARA, KMT2B, ATRX, SMO, MDM2, PTEN, GATA4, BRCA1, PDGFRA, BRAF, KMT2A, AKT1, ERCC5, IDH2, PRKCI, INPP4B, FOXA1, DDR2, SMAD4, MGMT, PHOX2B, IL7R, HNF1A
